Paper: PMC7437177 (part 3 of 5)
Source: Rummagene, which extracts columns of genes from supplementary tables. Genes are given as human symbols even where the study used another organism, and not in the table's order.

Column: 40478_2020_1021_MOESM4_ESM.xlsx-hnRNPM_K562-Nearest_Ensembl
Caption: The previously published [3**4**]  Additional file 4: Table S2. Annotated list of enriched peaks from MATR3 and hnRNPM eCLIP (ENCODE) in K562 and HepG2 cells
Genes (1725): ABCB10 ABCB7 ABCC1 ABHD5 ABL1 ACACA ACER3 ACSL3 ACTN4 ACTR3B ACTR3C ACVR1 ADAM17 ADAM32 ADAM8 ADAMTS13 ADAMTS14 ADARB1 ADCY7 ADD1 ADGRB3 ADGRV1 ADI1 ADIPOR2 ADNP ADNP2 ADRM1 AEBP2 AFDN AFG1L AFG2A AFG3L2 AGAP1 AGAP3 AGFG1 AGO2 AGPAT3 AGPS AHCTF1 AHNAK AHRR AIG1 AKAP1 AKAP10 AKAP11 AKAP19 AKAP8 AKAP8L AKAP9 AKT1 AKT2 ALDH1A2 ALG13 AMBRA1 AMFR AMIGO3 ANAPC10 ANAPC4 ANGPT2 ANKFY1 ANKLE2 ANKRD10 ANKRD11 ANKRD12 ANKRD13D ANKRD17 ANKRD28 ANKRD61 ANKS6 ANO10 ANO8 ANO9 ANP32B ANTXR2 ANXA11 ANXA2R AP2A2 AP3D1 AP3M1 AP4M1 APBA2 APLF APLP2 APOOL APRT ARB2A ARF1 ARFGAP1 ARFGAP2 ARHGAP12 ARHGAP17 ARHGAP19 ARHGAP21 ARHGAP39 ARHGEF10 ARHGEF12 ARHGEF18 ARHGEF2 ARHGEF7 ARID1A ARID4B ARIH1 ARL15 ARL17B ARL8B ARMC3 ARPC5L ARVCF ASAP2 ASB1 ASB13 ASCC3 ASPN ASXL1 ASXL2 ATAD3B ATF1 ATF5 ATF7IP2 ATG10 ATG4B ATG5 ATIC ATL2 ATN1 ATP13A1 ATP13A3 ATP1A1 ATP2A2 ATP2B1 ATP2C1 ATP4B ATP5F1A ATP6V0A2 ATP6V1B2 ATP7B ATP9B ATPSCKMT AUH AURKA AXIN1 AZIN1 B3GALT1 B3GALT2 B4GALT5 BACH1 BAG2 BAIAP2 BAMBI BANP BAZ1B BBC3 BCKDHB BCL2L2 BCL6 BCOR BCR BEND2 BHLHA15 BICRA BIRC2 BIRC6 BLCAP BLOC1S5 BMF BMS1 BRD1 BRD2 BRD4 BRD7 BRD9 BRF1 BRI3BP BRWD3 BSG BTBD7 BZW2 C19orf25 C1GALT1 C1QTNF12 C1QTNF3 C1orf146 C1orf159 C1orf216 C20orf204 C4A C8orf76 CA8 CABIN1 CAD CADM3 CALM1 CAMK2B CAMKK2 CAMSAP1 CAMTA1 CANX CAPZB CARD18 CARS1 CASC3 CASP9 CAVIN2 CBFA2T2 CBFA2T3 CBFB CBS CC2D1B CCAR2 CCDC138 CCDC57 CCDC7 CCDC74B CCDC77 CCDC8 CCDC82 CCDC97 CCKAR CCM2 CCNB2 CCNG1 CCNL1 CCNY CCR1 CCT5 CD164 CD2AP CD46 CD55 CDC14A CDC25A CDC27 CDC42BPA CDC42BPB CDC42SE2 CDC45 CDCA2 CDCA4 CDH18 CDK1 CDK10 CDK13 CDK17 CDK5RAP2 CDK6 CDK7 CDKAL1 CDYL CEBPD CEBPZOS CELF1 CEMP1 CENPE CENPM CENPU CEP192 CEP350 CEP43 CEP72 CEP83 CERT1 CFAP184 CFAP20 CFAP410 CFDP1 CFL1 CHD2 CHD4 CHD5 CHD6 CHD7 CHD9 CHID1 CHLSN CHPF2 CHRAC1 CHST10 CHSY1 CHTF18 CLASRP CLCC1 CLCN7 CLDN5 CLEC2D CLIC2 CLK1 CLK3 CLOCK CLPTM1L CLTC CLTCL1 CMC1 CMC2 CMIP CNIH1 CNNM3 CNOT2 CNOT6 CNOT6L CNOT7 CNST CNTF COA1 COA5 COMMD10 COMT COMTD1 COP1 COPS2 COQ8A CORO1C COX6C CPEB1 CPLX1 CPNE1 CPQ CPSF1 CR1L CRAMP1 CRCP CREB3L2 CREBBP CREM CRIP2 CRLS1 CRPPA CRTC2 CRY1 CRYZ CSE1L CSNK1A1 CSNK1D CSPP1 CSTB CTBP1 CTBP2 CTDSPL2 CTNNA1 CTNNB1 CTNND1 CTPS1 CTSL CTTN CTU2 CUL1 CUL3 CUL4A CUX1 CWC27 CWF19L2 CYB5R4 CYC1 CYFIP1 CYP2R1 CYP51A1 CYTH1 D2HGDH DAZAP1 DBNL DCAF5 DCAF7 DCK DCTN4 DCUN1D1 DCUN1D2 DCUN1D4 DCUN1D5 DDHD2 DDOST DDX10 DDX39A DDX3X DEK DENND1A DENND6A DEPDC1B DFFB DGCR2 DGCR6L DGCR8 DGKI DHFR DHX35 DIDO1 DIP2A DIP2B DLG1 DLG5 DLK1 DMXL1 DMXL2 DNAH14 DNAJB6 DNAJC1 DNAJC3 DNAJC5 DNAJC6 DNASE1L2 DNM2 DNMBP DOCK9 DOT1L DPP7 DRAM2 DRC1 DRD4 DROSHA DSTN DTL DTNBP1 DTYMK DUS4L DVL1 DVL2 DYNC1H1 DYNC1I2 DYNC2I1 DYNC2I2 DYNLRB1 DYNLT1 DYRK1A E2F3 ECD ECHDC1 ECI1 ECM2 EDEM1 EEF1D EEIG1 EGFL7 EGR1 EHBP1 EHMT1 EI24 EIF3B EIF3E EIF3G EIF3H EIF3L EIF4A1 EIF4B EIF4E EIF4G1 EIF4G2 EIF4G3 EIF5B EIPR1 ELF2 ELL ELOVL5 ELOVL6 EMSY ENDOG ENGASE EP300 EP400 EPB41 EPB41L5 EPC2 EPHX3 EPN1 EPS15 ERI3 ERICH1 ERMARD ERO1A ERP44 ESRRA ESYT2 EVI5 EXO1 EXOC6 EZH2 FAF1 FAM110B FAM120AOS FAM131A FAM135B FAM13A FAM168B FAM178B FAM193A FAM20B FAM222B FAM8A1 FANCA FANCC FANCI FANCL FASLG FBH1 FBRSL1 FBXL17 FBXL4 FBXO11 FBXO22 FBXO33 FBXO34 FBXO45 FBXO46 FBXO8 FBXW5 FDFT1 FER FES FGF13 FGF7 FHIT FICD FILIP1L FIP1L1 FKRP FLCN FLNC FLRT1 FLYWCH1 FN3KRP FNDC3B FNIP1 FNTA FOSB FOXJ3 FOXK1 FOXK2 FOXN2 FOXO3 FRG1 FRYL FYTTD1 FZD4 GAB2 GAB3 GABRE GAL GAL3ST2 GALK2 GALNT10 GALNT11 GALNT2 GALNT5 GAPVD1 GATA2 GATAD2A GATAD2B GATD3 GBE1 GCC2 GDF11 GDI2 GDNF GET4 GFI1 GFOD1 GFOD2 GHRH GINS2 GIPR GJD4 GLB1L2 GLDN GLMN GLOD5 GLRX GLRX3 GLUL GNA12 GNAQ GNB1 GNPTG GOLGA3 GOLGA8A GOLPH3 GP1BB GP6 GPATCH2L GPBP1 GPER1 GPHN GPHRA GPI GPR101 GPR146 GPR151 GPR18 GPR22 GPR52 GPR88 GPS1 GRAMD4 GRB10 GRB2 GRIA4 GRIN2C GSE1 GSG1L GSPT1 GSTCD GTPBP10 GTPBP4 GUCA2A GUK1 GUSB GYPC GZF1 H2BC4 HADH HAGHL HAMP HAPSTR1 HBP1 HBQ1 HCCS HDAC10 HDAC4 HDAC7 HDLBP HELLS HEMK1 HEPH HERC2 HERC3 HERC4 HERPUD2 HGS HIC2 HIF1A HIPK1 HIPK2 HIRA HIVEP1 HK1 HMGCR HNRNPAB HNRNPK HNRNPM HNRNPU HOMER1 HOXB3 HP1BP3 HPCAL1 HS2ST1 HSD17B4 HSD3B7 HSF1 HSP90AB1 HTT HUWE1 HYCC1 IAH1 IDI1 IER2 IFITM10 IGF2BP1 IGF2BP2 IGF2BP3 IGF2R IGHMBP2 IKZF1 IL12RB2 ILF3 IMMP1L IMMP2L IMPG2 INCENP ING1 INPP4A INPP5A INPPL1 INTS1 INTS11 INVS IPPK IQCE IQGAP1 IQSEC1 IRF7 ISG20 ISYNA1 ITFG1 ITGA5 ITGB1 ITM2C IVNS1ABP IZUMO4 JADE1 JAK1 JAK2 JARID2 JMJD1C JPT2 KANSL1 KANSL2 KBTBD2 KBTBD4 KCMF1 KCNAB2 KCNH2 KCNIP2 KCNK5 KCNV2 KCTD3 KCTD9 KDELR3 KDM3A KDM3B KDM4B KDM4C KDM6A KHDRBS1 KIAA1191 KIDINS220 KIF13A KIF1B KIF2A KLF11 KLHDC4 KMT2A KMT2C KMT2E KMT5A KMT5B KPNA6 KRABD5 KRIT1 LAMP1 LARP1 LARP4B LARS2 LBR LCOR LDB1 LENG9 LEPR LGR6 LHFPL5 LIN7B LMAN1 LMAN2 LMBR1 LOC102724560 LRBA LRP12 LRPAP1 LRPPRC LRRC14 LRRC17 LRRC24 LRRC40 LRRC43 LRRC47 LRRC8D LRRN3 LRTM2 LSM14B LSS LTBP1 LUC7L2 LUC7L3 LUZP1 LYPLA1 MAB21L2 MAD1L1 MAFA MAGI3 MAN1A2 MAN2A1 MANBA MAP3K1 MAP3K11 MAP3K20 MAP3K4 MAP3K7 MAP4K3 MAP4K4 MAPK1 MAPK6 MAPK8 MAPKAPK2 MAPRE1 MARCHF6 MARCHF7 MARCHF8 MARK2 MAST2 MATK MATN2 MATR3 MBD3 MBD6 MBOAT2 MBP MBTPS1 MCPH1 MDH1 MECP2 MED10 MED13 MED13L MED15 MED25 MED26 MED27 MEMO1 METAP1 METTL13 METTL15 METTL9 MEX3B MFN1 MFN2 MGAT1 MICA MICAL3 MICALL2 MIEF2 MIER1 MIER2 MIIP MIS18A MITF MKLN1 MKRN2 MLEC MLLT1 MLLT10 MLXIP MOB1B MOCS1 MOGS MOK MON2 MORC3 MORF4L1 MPC2 MPG MPP1 MRAP MRAP2 MRFAP1 MRM1 MRPL14 MRPL19 MRPL22 MRPL41 MRPS18A MRPS25 MRPS27 MRPS5 MRPS6 MSANTD2 MSI2 MTA2 MTCP1 MTFR1L MTG1 MTG2 MTHFD1L MTHFSD MTPN MTREX MTRR MTX2 MUC20 MUC6 MXRA7 MYBL2 MYBPHL MYLK MYO1D N4BP2L1 NADK NALF1 NAP1L4 NAPA NAPB NAT10 NAV1 NAXD NBAS NBPF4 NCAPG2 NCK1 NCK2 NCKAP1 NCLN NCOA1 NCOR2 NDC1 NDEL1 NDOR1 NDST1 NDUFA10 NDUFAF2 NDUFAF8 NDUFC1 NDUFS4 NDUFS6 NEDD4L NEK1 NEK7 NELFA NET1 NETO2 NFATC3 NFE2L2 NFIC NFIX NFRKB NHLRC2 NIPBL NKAIN2 NKX2-4 NLRP1 NMU NOC2L NOCT NOL10 NOL4L NOPCHAP1 NPAT NPLOC4 NPM1 NR1D2 NR3C1 NSA2 NSD2 NSL1 NSMAF NSMCE2 NSMF NUB1 NUDCD1 NUDCD3 NUDT3 NUP210 NUP214 NUP35 NUP50 NUP54 NUP62CL NUP85 NUTM2A NUTM2B OCA2 OGA OGT OLA1 OMG OR1F1 OR2K2 OR51B6 OR52D1 ORC4 OSBPL3 OSBPL6 OSBPL8 OSBPL9 OSER1 OSGIN2 OTUD3 OTUD5 OXNAD1 OXR1 OXSR1 P4HA2 PABPC4L PACS1 PACS2 PAFAH1B1 PAK2 PALS2 PAM16 PANK2 PARD3 PARL PARP12 PARVB PAXBP1 PCCB PCGF3 PCM1 PCMTD1 PCMTD2 PCNT PCNX3 PCSK9 PDCD10 PDCD2L PDCD6 PDCD6IP PDE3B PDE8A PDIA3 PDK1 PDLIM7 PDPK1 PDS5A PDXK PDZD8 PEX14 PEX26 PEX6 PGBD5 PGGHG PGK1 PGS1 PHC3 PHF14 PHF2 PHF20 PHF21A PHF3 PHIP PHKB PHKG2 PHRF1 PHTF1 PHTF2 PI4KA PICALM PIGG PIGQ PIGV PIKFYVE PIM2 PIP4K2A PITPNA PKD1L1 PKMYT1 PLA2G12B PLA2G2E PLCL1 PLD6 PLEC PLEKHB2 PLEKHG7 PLPP2 PLXNA1 PLXNA3 PLXNC1 PNCK PNPLA2 PNRC1 POFUT2 POLA1 POLD2 POLE POLG POLQ POLR1E POM121 POM121C POM121L2 PPARD PPARGC1B PPFIA1 PPIG PPIL2 PPIL4 PPIL6 PPM1E PPP1R12C PPP1R14C PPP1R37 PPP2R1B PPP2R2A PPP2R5C PPP2R5E PPP3R1 PPP4R1 PPP5C PPP6R1 PPP6R2 PPP6R3 PRAM1 PRC1 PRCP PRELID2 PRIMPOL PRKAR1B PRKAR2B PRKCA PRKCB PRKDC PRMT2 PRMT3 PRMT7 PROC PROS1 PRPF19 PRPF6 PRPF8 PRPSAP2 PRRC2C PRSS21 PSAP PSMA1 PSMA3 PSMA5 PSMA7 PSMB7 PSMD13 PSMD14 PSMD4 PSME3IP1 PSMG1 PTBP1 PTEN PTK2 PTMA PTP4A3 PTPN18 PTPN23 PTPRJ PTTG1IP PUF60 PURG PUS1 PXDNL PXN PYROXD1 QKI QRICH1 QRICH2 QSOX2 QTGAL R3HCC1L R3HDM2 RAB11FIP3 RAB12 RAB1B RAB24 RAB27A RAB28 RAB31 RAB35 RAB3IP RAB7A RAB8B RABGAP1L RAC1 RACGAP1 RAD51B RAF1 RAG1 RALB RALBP1 RANBP1 RANBP10 RANBP3 RANBP9 RAP1GAP RAPGEF2 RAPGEF6 RASA3 RASL11B RB1CC1 RBBP5 RBFA RBM14-RBM4 RBM19 RBM20 RBM33 RBM4 RBM41 RBMX RCC1L RCC2 RCCD1 RCL1 RCOR1 RECQL5 REDIC1 RELB RELT RER1 RERE REST RFX7 RGL4 RHOQ RIC1 RICTOR RIF1 RILP RIMKLB RIOK2 RLBP1 RLF RMDN1 RMDN3 RNF114 RNF145 RNF146 RNF168 RNF208 RNF213 RNF217 RNF24 RNF32 RNF4 RNGTT RNH1 RNPS1 ROCK1 ROCK2 ROR2 RPAP2 RPAP3 RPH3AL RPL11 RPL13 RPL18A RPL22 RPL27A RPL28 RPL37 RPL7A RPLP2 RPRD1B RPRD2 RPS15A RPS18 RPS27L RPS3 RPS3A RPS6KC1 RPS7 RPS9 RPTOR RRAGC RRAS2 RREB1 RRP1 RSF1 RSRC1 RTEL1 RTL10 RTN4 RTTN RUFY2 RUNX2 RYBP RYK SAE1 SAFB SAFB2 SAMD4A SAMSN1 SAMTOR SARS1 SART3 SBF1 SBNO2 SCAP SCARB1 SCART1 SCCPDH SCD5 SCFD2 SCGB1D2 SCGB3A1 SCLT1 SCLY SCMH1 SCML2 SCYL2 SDHAF3 SEC14L1 SEC16A SEC22A SEC63 SECISBP2 SELENOO SEM1 SEMA7A SENP7 SEPTIN2 SEPTIN9 SERP1 SERPINB6 SERPINC1 SET SETD2 SETD5 SETD6 SETMAR SFXN5 SGMS1 SGSM3 SGTA SH2B3 SH3BP5 SH3BP5L SH3GL1 SH3GL3 SH3YL1 SHH SHOC2 SHPRH SIAH1 SIL1 SIN3B SINHCAF SIRAL2 SIRT3 SKA1 SKI SKP1 SLAIN2 SLC12A8 SLC15A4 SLC19A1 SLC19A2 SLC22A6 SLC25A24 SLC25A25 SLC25A37 SLC25A39 SLC25A40 SLC29A4 SLC33A2 SLC38A1 SLC38A10 SLC38A5 SLC38A8 SLC39A11 SLC3A2 SLC43A3 SLC48A1 SLC4A2 SLC66A2 SLC66A3 SLC6A6 SLC71A1 SLC71A2 SLC75A1 SLC7A11 SLC9D1 SLF1 SLIT1 SLTM SLX9 SMAD3 SMAD6 SMAP1 SMAP2 SMCHD1 SMCO4 SMG7 SMIM1 SMIM19 SMIM29 SMURF1 SMYD3 SNAP47 SND1 SNX13 SNX14 SNX25 SNX29 SNX8 SNX9 SON SP140L SPAG9 SPATA9 SPDEF SPDYA SPG7 SPHK2 SPIDR SPIRE1 SPOPL SPPL2B SPPL3 SPRED2 SPRN SPRY3 SPTSSA SQLE SQSTM1 SRD5A1 SREK1 SRFBP1 SRPK2 SRRM1 SS18L1 SSBP2 SSBP3 SSH1 SSH3 SSNA1 SSU72 SSX2IP ST14 ST3GAL2 ST8SIA6 STAB1 STAG2 STAM STAU1 STAU2 STK17A STK24 STK25 STK26 STK3 STK32C STK35 STMN3 STMP1 STON2 STRBP STT3B STX3 STXBP2 SUCLG2 SUCO SUN1 SUN2 SURF4 SUV39H1 SYNCRIP SYNGR3 SYNJ2 TACC1 TACC3 TAF2 TAL1 TAMM41 TANGO2 TAOK2 TARBP1 TAS2R30 TAS2R4 TASOR TASOR2 TAX1BP1 TBATA TBC1D14 TBC1D15 TBC1D22A TBC1D5 TBC1D9B TBCD TBL1X TBL1XR1 TBX1 TCEA1 TCERG1 TCF12 TCF3 TCF4 TDRD3 TEAD1 TELO2 TENT2 TENT4A TERT TET3 TEX10 TEX14 TEX29 TEX9 TFB2M TFDP1 TFG TGFBR1 THEM4 THOC2 TJP1 TJP2 TKFC TLK1 TM4SF19 TMC3 TMC6 TMCO1 TMEM135 TMEM160 TMEM161B TMEM164 TMEM168 TMEM175 TMEM181 TMEM245 TMEM248 TMEM38B TMEM74B TMEM80 TNFRSF10A TNFRSF4 TNIK TNKS TNPO3 TNRC18 TNRC6A TNRC6B TOMM20 TOMM40 TOP1MT TOP2B TOP3B TOR4A TP53BP2 TPD52L2 TPGS2 TPH2 TPM3 TPPP TPTE TRA2B TRAK1 TRAP1 TRAPPC10 TRAPPC12 TRAPPC8 TRAPPC9 TRIM24 TRIM28 TRIM44 TRIM58 TRIP13 TRMU TRNT1 TRPC7 TSC1 TSPAN14 TTC28 TTC32 TTC7B TTLL12 TUBGCP3 TUBGCP6 TUSC3 TWSG1 TXLNA TXNL4B TXNRD2 TYK2 U2AF2 U2SURP UAP1 UBA2 UBA52 UBA6 UBAC1 UBAC2 UBALD2 UBAP1 UBAP2 UBAP2L UBB UBE2D3 UBE2E3 UBE2G2 UBE2H UBE2I UBE2J2 UBE2L3 UBE3A UBFD1 UBN1 UBP1 UBR3 UBR5 UCK2 UCKL1 UGCG UGGT1 UGGT2 UHRF2 ULK1 ULK4 UNC119B UNC45A UNKL UPF1 URI1 UROD USE1 USF2 USP1 USP10 USP14 USP22 USP25 USP3 USP33 USP36 USP42 USP48 USP6NL USP7 USP9X UVSSA VAPA VAPB VEGFA VKORC1L1 VOPP1 VPS13B VPS26B VPS26C VPS37B VPS37C VPS41 VWA8 VWDE WAC WASF1 WASF2 WASL WBP1 WDPCP WDR1 WDR20 WDR27 WDR4 WDR45B WDR5 WDR53 WDR70 WDR82 WDSUB1 WNT11 WNT16 WTIP XKR3 XKR8 XPO6 XPO7 XPR1 XRCC3 XRN2 XRRA1 XXYLT1 YBEY YEATS2 YIPF6 YRDC YTHDC2 YTHDF1 YY1AP1 ZAP70 ZBED4 ZBTB35 ZBTB40 ZC2HC1B ZC3H18 ZC3H4 ZCCHC14 ZCCHC7 ZDHHC11 ZDHHC13 ZDHHC14 ZDHHC17 ZDHHC7 ZFAND2A ZFAND3 ZFP62 ZFPM1 ZFPM2 ZFTRAF1 ZFYVE27 ZMIZ1 ZMYND11 ZNF121 ZNF124 ZNF138 ZNF148 ZNF160 ZNF169 ZNF180 ZNF195 ZNF207 ZNF266 ZNF275 ZNF276 ZNF280B ZNF292 ZNF304 ZNF407 ZNF43 ZNF431 ZNF451 ZNF496 ZNF507 ZNF512 ZNF518A ZNF544 ZNF551 ZNF562 ZNF564 ZNF577 ZNF598 ZNF609 ZNF638 ZNF644 ZNF678 ZNF680 ZNF695 ZNF696 ZNF700 ZNF706 ZNF718 ZNF736 ZNF746 ZNF750 ZNF75D ZNF761 ZNF777 ZNF780A ZNF782 ZNF787 ZNF789 ZNF81 ZNF84 ZNRF1 ZNRF3 ZRANB1 ZRANB3 ZSWIM7 ZZZ3

Column: 40478_2020_1021_MOESM4_ESM.xlsx-hnRNPM_K562-Gene_Name
Caption: The previously published [3**4**]  Additional file 4: Table S2. Annotated list of enriched peaks from MATR3 and hnRNPM eCLIP (ENCODE) in K562 and HepG2 cells
Genes (1721): ABCB10 ABCB7 ABCC1 ABHD5 ABL1 ACACA ACER3 ACSL3 ACTL10 ACTN4 ACTR3B ACTR3C ACVR1 ADAM17 ADAM32 ADAM8 ADAMTS13 ADAMTS14 ADARB1 ADCY7 ADD1 ADGRB3 ADGRV1 ADI1 ADIPOR2 ADNP ADNP2 ADRM1 AEBP2 AFDN AFG1L AFG2A AFG3L2 AGAP1 AGAP3 AGFG1 AGO2 AGPAT3 AGPS AHCTF1 AHNAK AHRR AIG1 AKAP1 AKAP10 AKAP11 AKAP19 AKAP8 AKAP8L AKAP9 AKT1 AKT2 ALDH1A2 ALG13 AMBRA1 AMFR AMIGO3 ANAPC10 ANAPC4 ANGPT2 ANKFY1 ANKLE2 ANKRD10 ANKRD11 ANKRD12 ANKRD13D ANKRD17 ANKRD28 ANKRD61 ANKS6 ANO10 ANO8 ANO9 ANP32B ANTXR2 ANXA11 ANXA2R AP2A2 AP3D1 AP3M1 AP4M1 APBA2 APLF APLP2 APOOL APRT ARB2A ARF1 ARFGAP1 ARFGAP2 ARHGAP12 ARHGAP17 ARHGAP19 ARHGAP21 ARHGAP39 ARHGEF10 ARHGEF12 ARHGEF18 ARHGEF2 ARHGEF7 ARID1A ARID4B ARIH1 ARL15 ARL17B ARL8B ARMC3 ARPC5L ARVCF ASAP2 ASB1 ASB13 ASCC3 ASPN ASXL1 ASXL2 ATAD3B ATF1 ATF5 ATF7IP2 ATG10 ATG4B ATG5 ATIC ATL2 ATN1 ATP13A1 ATP13A3 ATP1A1 ATP2A2 ATP2B1 ATP2C1 ATP4B ATP5F1A ATP6V0A2 ATP6V1B2 ATP7B ATP9B ATPSCKMT AUH AURKA AXIN1 AZIN1 B3GALT1 B3GALT2 B4GALT5 BACH1 BAG2 BAGE BAIAP2 BAMBI BANP BAZ1B BBC3 BCKDHB BCL2L2 BCL6 BCOR BCR BEND2 BHLHA15 BICRA BIRC2 BIRC6 BLCAP BLOC1S5 BMF BMS1 BRD1 BRD2 BRD4 BRD7 BRD9 BRF1 BRI3BP BRWD3 BSG BTBD7 BZW2 C19orf25 C1GALT1 C1QTNF12 C1QTNF3 C1orf146 C1orf159 C1orf216 C20orf204 C4A C4B_2 C8orf76 CA8 CABIN1 CAD CADM3 CALM1 CAMK2B CAMKK2 CAMSAP1 CAMTA1 CANX CAPZB CARD18 CARS1 CASC3 CASP9 CAVIN2 CBFA2T2 CBFA2T3 CBFB CBS CC2D1B CCAR2 CCDC138 CCDC57 CCDC7 CCDC74B CCDC77 CCDC8 CCDC82 CCDC97 CCKAR CCM2 CCNB2 CCNG1 CCNL1 CCNY CCR1 CCT5 CD164 CD2AP CD46 CD55 CDC14A CDC25A CDC27 CDC42BPA CDC42BPB CDC42SE2 CDC45 CDCA2 CDCA4 CDH18 CDK1 CDK10 CDK13 CDK17 CDK5RAP2 CDK6 CDK7 CDKAL1 CDYL CEBPD CEBPZOS CELF1 CEMP1 CENPE CENPM CENPU CEP192 CEP350 CEP43 CEP72 CEP83 CERT1 CFAP184 CFAP20 CFAP410 CFDP1 CFL1 CHD2 CHD4 CHD5 CHD6 CHD7 CHD9 CHID1 CHLSN CHPF2 CHRAC1 CHST10 CHSY1 CHTF18 CLASRP CLCC1 CLCN7 CLDN5 CLEC2D CLIC2 CLK1 CLK3 CLOCK CLPTM1L CLTC CLTCL1 CMC1 CMC2 CMIP CNIH1 CNNM3 CNOT2 CNOT6 CNOT6L CNOT7 CNST CNTF COA1 COA5 COMMD10 COMT COMTD1 COP1 COPS2 COQ8A CORO1C COX6C CPEB1 CPLX1 CPNE1 CPQ CPSF1 CR1L CRAMP1 CRCP CREB3L2 CREBBP CREM CRIP2 CRLS1 CRPPA CRTC2 CRY1 CRYZ CSE1L CSNK1A1 CSNK1D CSPP1 CSTB CTBP1 CTBP2 CTDSPL2 CTNNA1 CTNNB1 CTNND1 CTPS1 CTSL CTTN CTU2 CUL1 CUL3 CUL4A CUX1 CWC27 CWF19L2 CYB5R4 CYC1 CYFIP1 CYP2R1 CYP51A1 CYTH1 D2HGDH DAZAP1 DBNL DCAF5 DCAF7 DCK DCTN4 DCUN1D1 DCUN1D2 DCUN1D4 DCUN1D5 DDHD2 DDOST DDX10 DDX39A DDX3X DEK DENND1A DENND6A DEPDC1B DFFB DGCR2 DGCR6L DGCR8 DGKI DHFR DHX35 DIDO1 DIP2A DIP2B DLG1 DLG5 DLK1 DMXL1 DMXL2 DNAH14 DNAJB6 DNAJC1 DNAJC3 DNAJC5 DNAJC6 DNASE1L2 DNM2 DNMBP DOCK9 DOT1L DPP7 DRAM2 DRC1 DRD4 DROSHA DSTN DTL DTNBP1 DTYMK DUS4L DVL1 DVL2 DYNC1H1 DYNC1I2 DYNC2I1 DYNC2I2 DYNLRB1 DYNLT1 DYRK1A E2F3 ECD ECHDC1 ECI1 ECM2 EDEM1 EEF1D EEIG1 EGFL7 EGR1 EHBP1 EHMT1 EI24 EIF3B EIF3E EIF3G EIF3H EIF3L EIF4A1 EIF4B EIF4E EIF4G1 EIF4G2 EIF4G3 EIF5B EIPR1 ELF2 ELL ELOVL5 ELOVL6 EMSY ENDOG ENGASE EP300 EP400 EPB41 EPB41L5 EPC2 EPHX3 EPN1 EPS15 ERI3 ERICH1 ERMARD ERO1A ERP44 ESRRA ESYT2 EVI5 EXO1 EXOC6 EZH2 FAF1 FAM110B FAM120AOS FAM131A FAM135B FAM13A FAM168B FAM178B FAM193A FAM20B FAM222B FAM8A1 FANCA FANCC FANCI FANCL FASLG FBH1 FBRSL1 FBXL17 FBXL4 FBXO11 FBXO22 FBXO33 FBXO34 FBXO45 FBXO46 FBXO8 FBXW5 FDFT1 FER FES FGF13 FGF7 FHIT FICD FILIP1L FIP1L1 FKRP FLCN FLNC FLRT1 FLYWCH1 FN3KRP FNDC3B FNIP1 FNTA FOSB FOXJ3 FOXK1 FOXK2 FOXN2 FOXO3 FRG1 FRYL FYTTD1 FZD4 GAB2 GAB3 GABRE GAL GAL3ST2 GALK2 GALNT10 GALNT11 GALNT2 GALNT5 GAPVD1 GATA2 GATAD2A GATAD2B GATD3 GBE1 GCC2 GDF11 GDI2 GDNF GET4 GFI1 GFOD1 GFOD2 GHRH GINS2 GIPR GJD4 GLB1L2 GLDN GLMN GLOD5 GLRX GLRX3 GLUL GNA12 GNAQ GNB1 GNPTG GOLGA3 GOLGA8A GOLPH3 GP1BB GP6 GPATCH2L GPBP1 GPER1 GPHN GPHRA GPI GPR101 GPR146 GPR151 GPR18 GPR22 GPR52 GPR88 GPS1 GRAMD4 GRB10 GRB2 GRIA4 GRIN2C GSE1 GSG1L GSPT1 GSTCD GTPBP10 GTPBP4 GUCA2A GUK1 GUSB GYPC GZF1 HADH HAGHL HAMP HAPSTR1 HBP1 HBQ1 HCCS HDAC10 HDAC4 HDAC7 HDLBP HELLS HEMK1 HEPH HERC2 HERC3 HERC4 HERPUD2 HGS HIC2 HIF1A HIPK1 HIPK2 HIRA HIVEP1 HK1 HMGCR HNRNPAB HNRNPK HNRNPM HNRNPU HOMER1 HOXB3 HP1BP3 HPCAL1 HS2ST1 HSD17B4 HSD3B7 HSF1 HSP90AB1 HTT HUWE1 HYCC1 IAH1 IDI1 IER2 IFITM10 IGF2BP1 IGF2BP2 IGF2BP3 IGF2R IGHMBP2 IKZF1 IL12RB2 ILF3 IMMP1L IMMP2L IMPG2 INCENP ING1 INPP4A INPP5A INPPL1 INTS1 INTS11 INVS IPPK IQCE IQGAP1 IQSEC1 IRF7 ISG20 ISYNA1 ITFG1 ITGA5 ITGB1 ITM2C IVNS1ABP IZUMO4 JADE1 JAK1 JAK2 JARID2 JMJD1C JPT2 KANSL1 KANSL2 KBTBD2 KBTBD4 KCMF1 KCNAB2 KCNH2 KCNIP2 KCNK5 KCNV2 KCTD3 KCTD9 KDELR3 KDM3A KDM3B KDM4B KDM4C KDM6A KHDRBS1 KIAA1191 KIDINS220 KIF13A KIF1B KIF2A KLF11 KLHDC4 KMT2A KMT2C KMT2E KMT5A KMT5B KPNA6 KRABD5 KRIT1 LAMP1 LARP1 LARP4B LARS2 LBR LCOR LDB1 LENG9 LEPR LGR6 LHFPL5 LIN7B LMAN1 LMAN2 LMBR1 LRBA LRP12 LRPAP1 LRPPRC LRRC14 LRRC17 LRRC24 LRRC40 LRRC43 LRRC47 LRRC8D LRRN3 LRTM2 LSM14B LSS LTBP1 LUC7L2 LUC7L3 LUZP1 LYPLA1 MAB21L2 MAD1L1 MAFA MAGI3 MAN1A2 MAN2A1 MANBA MAP3K1 MAP3K11 MAP3K20 MAP3K4 MAP3K7 MAP4K3 MAP4K4 MAPK1 MAPK6 MAPK8 MAPKAPK2 MAPRE1 MARK2 MAST2 MATK MATN2 MATR3 MBD3 MBD6 MBOAT2 MBP MBTPS1 MCPH1 MDH1 MECP2 MED10 MED13 MED13L MED15 MED25 MED26 MED27 MEMO1 METAP1 METTL13 METTL15 METTL9 MEX3B MFN1 MFN2 MGAT1 MICA MICAL3 MICALL2 MIEF2 MIER1 MIER2 MIIP MIS18A MITF MKLN1 MKRN2 MLEC MLLT1 MLLT10 MLXIP MOB1B MOCS1 MOGS MOK MON2 MORC3 MORF4L1 MPC2 MPG MPP1 MRAP MRAP2 MRFAP1 MRM1 MRPL14 MRPL19 MRPL22 MRPL41 MRPS18A MRPS25 MRPS27 MRPS5 MRPS6 MSANTD2 MSI2 MTA2 MTCP1 MTFR1L MTG1 MTG2 MTHFD1L MTHFSD MTPN MTREX MTRR MTX2 MUC20 MUC6 MXRA7 MYBL2 MYBPHL MYLK MYO1D N4BP2L1 NADK NALF1 NAP1L4 NAPA NAPB NAT10 NAV1 NAXD NBAS NBPF4 NCAPG2 NCK1 NCK2 NCKAP1 NCLN NCOA1 NCOR2 NDC1 NDEL1 NDOR1 NDST1 NDUFA10 NDUFAF2 NDUFAF8 NDUFC1 NDUFS4 NDUFS6 NEDD4L NEK1 NEK7 NELFA NET1 NETO2 NFATC3 NFE2L2 NFIC NFIX NFRKB NHLRC2 NIPBL NKAIN2 NKX2-4 NLRP1 NMU NOC2L NOCT NOL10 NOL4L NOPCHAP1 NPAT NPLOC4 NPM1 NR1D2 NR3C1 NSA2 NSD2 NSL1 NSMAF NSMCE2 NSMF NUB1 NUDCD1 NUDCD3 NUDT3 NUP210 NUP214 NUP35 NUP50 NUP54 NUP62CL NUP85 NUTM2A NUTM2B OCA2 OGA OGT OLA1 OMG OR1F1 OR2K2 OR51B6 OR52D1 ORC4 OSBPL3 OSBPL6 OSBPL8 OSBPL9 OSER1 OSGIN2 OTUD3 OTUD5 OXNAD1 OXR1 OXSR1 P4HA2 PABPC4L PACS1 PACS2 PAFAH1B1 PAK2 PAM16 PANK2 PARD3 PARL PARP12 PARVB PAXBP1 PCCB PCGF3 PCM1 PCMTD1 PCMTD2 PCNT PCNX3 PCSK9 PDCD10 PDCD2L PDCD6 PDCD6IP PDE3B PDE8A PDIA3 PDK1 PDLIM7 PDPK1 PDS5A PDXK PDZD8 PEX14 PEX26 PEX6 PGBD5 PGGHG PGK1 PGS1 PHC3 PHF14 PHF2 PHF20 PHF21A PHF3 PHIP PHKB PHKG2 PHRF1 PHTF1 PHTF2 PI4KA PICALM PIGG PIGQ PIGV PIKFYVE PIM2 PIP4K2A PITPNA PKD1L1 PKMYT1 PLA2G12B PLA2G2E PLCL1 PLD6 PLEC PLEKHB2 PLEKHG7 PLPP2 PLXNA1 PLXNA3 PLXNC1 PNCK PNPLA2 PNRC1 POFUT2 POLA1 POLD2 POLE POLG POLQ POLR1E POM121 POM121C POM121L2 PPARD PPARGC1B PPFIA1 PPIG PPIL2 PPIL4 PPIL6 PPM1E PPP1R12C PPP1R14C PPP1R37 PPP2R1B PPP2R2A PPP2R5C PPP2R5E PPP3R1 PPP4R1 PPP5C PPP6R1 PPP6R2 PPP6R3 PRAM1 PRC1 PRCP PRELID2 PRIMPOL PRKAR1B PRKAR2B PRKCA PRKCB PRKDC PRMT2 PRMT3 PRMT7 PROC PROS1 PRPF19 PRPF6 PRPF8 PRPSAP2 PRRC2B PRRC2C PRSS21 PSAP PSMA1 PSMA3 PSMA5 PSMA7 PSMB7 PSMD13 PSMD14 PSMD4 PSME3IP1 PSMG1 PTBP1 PTEN PTK2 PTMA PTP4A3 PTPN18 PTPN23 PTPRJ PTTG1IP PUF60 PURG PUS1 PXDNL PXN PYROXD1 QKI QRICH1 QRICH2 QSOX2 QTGAL R3HCC1L R3HDM2 RAB11FIP3 RAB12 RAB1B RAB24 RAB27A RAB28 RAB31 RAB35 RAB3IP RAB7A RAB8B RABGAP1L RAC1 RACGAP1 RAD51B RAF1 RAG1 RALB RALBP1 RANBP1 RANBP10 RANBP3 RANBP9 RAP1GAP RAPGEF2 RAPGEF6 RASA3 RASL11B RB1CC1 RBBP5 RBFA RBM14-RBM4 RBM19 RBM20 RBM33 RBM4 RBM41 RBMX RCC1L RCC2 RCCD1 RCL1 RCOR1 RECQL5 REDIC1 RELB RELT RER1 RERE REST RFX7 RGL4 RHOQ RIC1 RICTOR RIF1 RILP RIMKLB RIOK2 RLBP1 RLF RMDN1 RMDN3 RNF114 RNF145 RNF146 RNF168 RNF208 RNF213 RNF217 RNF24 RNF32 RNF4 RNGTT RNH1 RNPS1 ROCK1 ROCK2 ROR2 RPAP2 RPAP3 RPH3AL RPL11 RPL13 RPL18A RPL22 RPL27A RPL28 RPL37 RPL7A RPLP2 RPRD1B RPRD2 RPS15A RPS18 RPS27L RPS3 RPS3A RPS6KC1 RPS7 RPS9 RPSA2 RPTOR RRAGC RRAS2 RREB1 RRP1 RSF1 RSRC1 RTEL1 RTL10 RTN4 RTTN RUFY2 RUNX2 RYBP RYK SAE1 SAFB SAFB2 SAMD4A SAMSN1 SAMTOR SART3 SBF1 SBNO2 SCAP SCARB1 SCART1 SCCPDH SCD5 SCFD2 SCGB1D2 SCGB3A1 SCLT1 SCLY SCMH1 SCML2 SCYL2 SDHAF3 SEC14L1 SEC16A SEC22A SEC63 SECISBP2 SELENOO SEM1 SEMA7A SENP7 SERP1 SERPINB6 SERPINC1 SET SETD2 SETD5 SETD6 SETMAR SFXN5 SGMS1 SGSM3 SGTA SH2B3 SH3BP5 SH3BP5L SH3GL1 SH3GL3 SH3YL1 SHH SHOC2 SHPRH SIAH1 SIL1 SIN3B SINHCAF SIRAL2 SIRT3 SKA1 SKI SKP1 SLAIN2 SLC12A8 SLC15A4 SLC19A1 SLC19A2 SLC22A6 SLC25A24 SLC25A25 SLC25A37 SLC25A39 SLC25A40 SLC29A4 SLC33A2 SLC38A1 SLC38A10 SLC38A5 SLC38A8 SLC39A11 SLC3A2 SLC43A3 SLC48A1 SLC4A2 SLC66A2 SLC66A3 SLC6A6 SLC71A1 SLC71A2 SLC75A1 SLC7A11 SLC9D1 SLF1 SLIT1 SLTM SLX9 SMAD3 SMAD6 SMAP1 SMAP2 SMCHD1 SMCO4 SMG7 SMIM1 SMIM19 SMIM29 SMURF1 SMYD3 SNAP47 SND1 SNX13 SNX14 SNX25 SNX29 SNX8 SNX9 SON SP140L SPAG9 SPATA9 SPDEF SPDYA SPG7 SPHK2 SPIDR SPIRE1 SPOPL SPPL2B SPPL3 SPRED2 SPRN SPRY3 SPTSSA SQLE SQSTM1 SRD5A1 SREK1 SRFBP1 SRPK2 SRRM1 SS18L1 SSBP2 SSBP3 SSH1 SSH3 SSNA1 SSU72 SSX2IP ST14 ST3GAL2 ST8SIA6 STAB1 STAG2 STAM STAU1 STAU2 STK17A STK24 STK25 STK26 STK3 STK32C STK35 STMN3 STMP1 STON2 STRBP STT3B STX3 STXBP2 SUCLG2 SUCO SUN1 SUN2 SURF4 SUV39H1 SYNCRIP SYNGR3 SYNJ2 TACC1 TACC3 TAF2 TAL1 TAMM41 TANGO2 TAOK2 TARBP1 TAS2R14 TAS2R30 TAS2R4 TASOR TASOR2 TAX1BP1 TBATA TBC1D14 TBC1D15 TBC1D22A TBC1D5 TBC1D9B TBCD TBL1X TBL1XR1 TBX1 TCEA1 TCERG1 TCF12 TCF3 TCF4 TDRD3 TEAD1 TELO2 TENT2 TENT4A TERT TET3 TEX10 TEX14 TEX29 TEX9 TFB2M TFDP1 TFG TGFBR1 THEM4 THOC2 TJP1 TJP2 TKFC TLK1 TM4SF19 TMC3 TMC6 TMCO1 TMEM135 TMEM160 TMEM161B TMEM164 TMEM168 TMEM175 TMEM181 TMEM245 TMEM248 TMEM38B TMEM74B TMEM80 TNFRSF10A TNFRSF4 TNIK TNKS TNPO3 TNRC18 TNRC6A TNRC6B TOMM20 TOMM40 TOP1MT TOP2B TOP3B TOR4A TP53BP2 TPD52L2 TPGS2 TPH2 TPM3 TPPP TPTE TRA2B TRAK1 TRAP1 TRAPPC10 TRAPPC12 TRAPPC8 TRAPPC9 TRIM24 TRIM28 TRIM44 TRIM58 TRIP13 TRMU TRNT1 TRPC7 TSC1 TSPAN14 TTC28 TTC32 TTC7B TTLL12 TUBGCP3 TUBGCP6 TUSC3 TWSG1 TXLNA TXNL4B TXNRD2 TYK2 U2AF2 U2SURP UAP1 UBA2 UBA52 UBA6 UBAC1 UBAC2 UBALD2 UBAP1 UBAP2 UBAP2L UBB UBE2D3 UBE2E3 UBE2G2 UBE2H UBE2I UBE2J2 UBE2L3 UBE3A UBFD1 UBN1 UBP1 UBR3 UBR5 UCK2 UCKL1 UGCG UGGT1 UGGT2 UHRF2 ULK1 ULK4 UNC119B UNC45A UNKL UPF1 URI1 UROD USE1 USF2 USP1 USP10 USP14 USP22 USP25 USP3 USP33 USP36 USP42 USP48 USP6NL USP7 USP9X UVSSA VAPA VAPB VEGFA VKORC1L1 VOPP1 VPS13B VPS26B VPS26C VPS37B VPS37C VPS41 VWA8 VWDE WAC WASF1 WASF2 WASL WBP1 WDPCP WDR1 WDR20 WDR27 WDR4 WDR45B WDR5 WDR53 WDR70 WDR82 WDSUB1 WNT11 WNT16 WTIP XKR3 XKR8 XPO6 XPO7 XPR1 XRCC3 XRN2 XRRA1 XXYLT1 YBEY YEATS2 YIPF6 YRDC YTHDC2 YTHDF1 YY1AP1 ZAP70 ZBED4 ZBTB35 ZBTB40 ZC2HC1B ZC3H18 ZC3H4 ZCCHC14 ZCCHC7 ZDHHC11 ZDHHC13 ZDHHC14 ZDHHC17 ZDHHC7 ZFAND2A ZFAND3 ZFP62 ZFPM1 ZFPM2 ZFTRAF1 ZFYVE27 ZMIZ1 ZMYND11 ZNF121 ZNF124 ZNF138 ZNF148 ZNF160 ZNF169 ZNF180 ZNF195 ZNF207 ZNF266 ZNF276 ZNF280B ZNF292 ZNF304 ZNF407 ZNF43 ZNF431 ZNF451 ZNF496 ZNF507 ZNF512 ZNF518A ZNF544 ZNF551 ZNF562 ZNF564 ZNF577 ZNF598 ZNF609 ZNF638 ZNF644 ZNF678 ZNF680 ZNF695 ZNF696 ZNF700 ZNF706 ZNF718 ZNF736 ZNF746 ZNF750 ZNF75D ZNF761 ZNF777 ZNF780A ZNF782 ZNF787 ZNF789 ZNF81 ZNF84 ZNRF1 ZNRF3 ZRANB1 ZRANB3 ZSWIM7 ZZZ3

Column: 40478_2020_1021_MOESM4_ESM.xlsx-hnRNPM_HepG2-Nearest_Ensembl
Caption: The previously published [3**4**]  Additional file 4: Table S2. Annotated list of enriched peaks from MATR3 and hnRNPM eCLIP (ENCODE) in K562 and HepG2 cells
Genes (871): ABCD3 ACACA ACSF3 ACSL3 ACSS1 ACTN1 ACTN4 ACVR2A ADAM8 ADD1 ADGRB3 ADI1 ADIPOR2 ADK AFDN AFG2A AGAP1 AGAP3 AGFG1 AGO2 AGPAT3 AGPS AHCTF1 AIG1 AK4 AKAP1 AKAP13 AKAP8 AKT2 ALG13 AMBRA1 AMFR ANGPT2 ANKLE2 ANKRD10 ANKRD11 ANKRD12 ANKRD13D ANKRD17 ANKRD28 ANKRD61 AP1AR AP2A2 AP3D1 APLF APLP2 ARAP1 ARF1 ARHGAP17 ARHGAP18 ARHGAP5 ARHGEF12 ARHGEF7 ARID1A ARSB ASAP1 ASAP2 ASB1 ASPH ASPSCR1 ASXL1 ASXL2 ATAD3B ATF7IP2 ATL2 ATM ATP7B ATP9B ATRN ATRX ATXN1 AXIN1 AXIN2 B3GALT2 BACH1 BANP BAZ1B BCAR1 BCAR3 BCAT1 BCL6 BCLAF1 BCR BIRC6 BLCAP BRD1 BRD2 BRD3 BRD4 BRD9 BRF1 BSG C14orf119 C1GALT1 C3 CABIN1 CAMSAP1 CAMTA1 CANX CARHSP1 CBFA2T2 CBR4 CC2D1B CCNL1 CCNY CD8A CDC25C CDC7 CDH2 CDK13 CDK5RAP2 CDK6 CDK7 CDYL CELF1 CENPM CEP43 CFAP184 CFDP1 CFI CHD2 CHD4 CHD6 CHD7 CHDH CHLSN CHPT1 CHST15 CLASP1 CLASRP CLK3 CLMN CMC2 CNIH1 CNKSR3 CNOT3 CNOT7 CNOT8 CNTF COA1 COP1 COPS7B COQ8A COX11 COX7A2L CPNE1 CRCP CREB3L2 CRIM1 CRIP2 CRISPLD2 CRTC1 CRTC2 CSNK1A1 CSNK1D CTBP1 CTNNA1 CTNNB1 CTNND1 CTPS1 CTTN CUL3 CUL4A CUX1 CYFIP1 CYP26B1 CYP4F3 CYP51A1 D2HGDH DAZAP1 DCTN5 DDI2 DDX3X DDX3Y DEPDC1B DGCR8 DGUOK DHFR DHX35 DICER1 DIDO1 DIP2B DIP2C DISC1 DLC1 DLG1 DLGAP4 DNAH14 DNAJA2 DNAJB6 DNAJC15 DNAJC3 DNAJC5 DOCK1 DOCK5 DOT1L DPP7 DRC1 DRD5 DSTN DTYMK DUS4L DUSP16 DYRK1A DYSF E2F3 EDA EDEM1 EHBP1 EHMT1 EIF3B EIF4B EIF4G3 EIPR1 ENAH EP300 EPAS1 EPB41L2 EPC2 EPN1 EPS8 ERCC3 ESYT2 EVI5 EVPL EXOC6B EXT1 FAF1 FAM107B FAM131A FAM156A FAM168B FAM193A FAM20C FANCL FARP2 FAT1 FBH1 FBXL17 FBXL4 FBXO33 FBXO46 FBXO7 FBXW11 FBXW4 FCHSD2 FEZ2 FLNB FMNL2 FNDC3A FNDC3B FOXJ3 FOXK1 FOXK2 FOXN3 FOXO1 FOXO3 FOXP1 FOXRED1 FRAS1 FRS2 G2E3 GAB2 GAL3ST2 GALK2 GALNT11 GALNT2 GATAD2B GBF1 GBX2 GDI2 GDNF GET4 GHSR GIPC2 GLMN GLRX3 GLUL GMDS GNA12 GNA14 GNAQ GNB1 GOLGA3 GPC4 GPC6 GPHN GPR146 GPR18 GPR22 GPR52 GRB2 GSG1L GSPT1 GTF2I GUK1 GZF1 H6PD HACD3 HAGH HAPSTR1 HDAC4 HDLBP HECTD1 HERC2 HEXB HGFAC HIPK2 HIVEP1 HLF HMGCR HMGCS1 HNMT HNRNPK HNRNPLL HNRNPM HS2ST1 HSD17B12 HSD17B4 IBTK IDI1 IGF2BP2 IGF2BP3 IGF2R ILF3 IMMP2L INPP5A INSM2 IP6K2 IQGAP2 IRF2 ITFG1 ITGA2 ITPR2 IZUMO4 JAG1 JARID2 JMJD1C KANK1 KANSL1 KCMF1 KCNAB2 KCNMB4 KCTD3 KDM2A KDM3A KDM4C KDM6A KHDRBS1 KIAA1191 KIF16B KLF13 KLHDC4 KMT5B L3MBTL4 LAMC1 LARP1 LARP4B LCOR LDAH LEMD3 LENG9 LETM1 LHFPL2 LHFPL5 LPIN2 LPP LRBA LRMDA LRP5 LRPAP1 LRRC1 LRRC46 LRRC8D LSS LUZP2 MAD1L1 MAFA MAGI1 MAGI3 MAN2A1 MAP3K1 MAP4K3 MAP4K4 MAPK6 MAPRE1 MARCHF7 MATR3 MBP MBTPS1 MDM2 MED13 MED13L MEMO1 MERTK MGAT1 MGAT4A MGAT5 MGMT MIA2 MKLN1 MLEC MLLT10 MMADHC MOCS1 MON1B MORC2 MORF4L1 MPG MROH8 MRPL14 MRPL33 MRPS18A MSI2 MTAP MTG1 MTG2 MTHFD1L MTHFSD MTMR9 MTNR1A MTR MTSS1 MTUS1 MTX2 MUC6 MXRA7 N4BP1 N4BP2L2 NACC1 NAP1L4 NAPB NAT10 NAXD NCAPG2 NCKAP1 NCOA6 NCOR1 NDEL1 NDST1 NDUFA10 NDUFAB1 NDUFAF2 NDUFB4 NDUFB9 NDUFS6 NEDD4L NEK11 NFATC3 NFE2L2 NFIA NFIX NHSL1 NINL NKD1 NKX2-4 NOL10 NOP58 NOS1AP NPAS2 NPSR1 NRIP1 NSD2 NSL1 NUBPL NUDT3 NUTM2B OGA OGT OLA1 OMG ORC4 OSBPL2 OSMR PABPC4 PAFAH1B1 PAK2 PALS2 PAM16 PANK2 PAPSS1 PARD3 PARL PAWR PCGF3 PCM1 PCMTD2 PCNX1 PCSK6 PCSK9 PDCD2L PDCD6 PDE3B PDE8A PDIA5 PDLIM1 PDSS2 PEG10 PEG3 PEX26 PHF11 PHF2 PHF21A PHGDH PHLPP1 PHYHIPL PICALM PIGV PIP4K2B PLA2G2E PLCB1 PLCG1 PLLP PLXNC1 PNRC1 POLE4 POLR2B POM121 PPFIA1 PPIL2 PPIL4 PPP1R9A PPP2R2A PPP2R5E PPP4R2 PPP6R2 PPP6R3 PRAM1 PRELID2 PRIM2 PRKAR1B PRKCZ PROC PRORP PRPF40A PRPF6 PRPSAP1 PRR4 PRSS48 PSKH1 PSMA6 PSMA7 PSMD14 PSMG4 PTBP1 PTCHD4 PTK2 PTPN18 PTPN4 PTPRA PTPRF PTPRG PTPRK PTPRN2 PTTG1IP PXDNL QKI QPRT QRICH2 QTGAL R3HDM2 RAB28 RAB3GAP1 RAB7A RAC1 RANBP10 RANBP9 RAP1GAP RB1CC1 RBFOX2 RBM19 RBM26 RBM33 RCL1 RELN RERE RFFL RGL4 RGS12 RGS3 RHBDF2 RNASET2 RNF145 RNF213 RNF32 ROCK2 RPH3AL RPL13 RPL22 RPP14 RPRD1B RPRD2 RPS15A RPS4Y1 RPS7 RPS9 RPTOR RRBP1 RREB1 RUNX2 RYBP S100A13 SAFB2 SAMD4A SARDH SBF2 SBNO2 SCAF11 SCAF8 SCAP SCCPDH SCFD1 SCML1 SDC2 SEC14L1 SEPSECS SEPTIN10 SEPTIN2 SEPTIN9 SESTD1 SETD2 SETD4 SETD5 SETX SFT2D1 SGK2 SGTA SH2B3 SH3BP4 SH3D19 SH3TC1 SHANK2 SHH SHPRH SIAH1 SIK1 SIK3 SIN3B SIRT5 SKI SKP1 SLC12A8 SLC20A2 SLC22A23 SLC25A13 SLC25A37 SLC26A5 SLC29A4 SLC2A9 SLC38A10 SLC38A5 SLC38A8 SLC39A14 SLC39A9 SLC5A3 SLC66A2 SLC66A3 SLC7A11 SLC9D1 SLIRP SLMAP SMAD3 SMARCA1 SMCHD1 SMCO4 SMYD3 SNAP47 SND1 SNN SNORC SNRK SNTB1 SNX13 SNX25 SNX29 SNX9 SOCS6 SOCS7 SORT1 SP3 SPATS2L SPDEF SPDYA SPG7 SPON2 SPRED2 SPRN SPTBN1 SPTSSA SRCIN1 SRPK2 SS18L1 SSH3 SSU72 ST14 ST3GAL6 STAG1 STARD13 STAU1 STK24 STK39 STT3B SUB1 SUCLG2 SUN1 SUV39H1 SYCP2L SYNJ2 TACC1 TAOK1 TAOK2 TARBP1 TAS2R30 TAS2R31 TAS2R4 TAS2R50 TASOR2 TBC1D14 TBC1D22A TBC1D2B TBC1D4 TBC1D5 TBC1D8 TBL1XR1 TCF12 TCF7L2 TDRP TEAD1 TENT2 TENT4A TERT TET3 TEX22 TFDP1 TGFBR3 THAP2 THUMPD1 TINCR TLE1 TLK1 TMBIM6 TMEM131 TMEM135 TMEM160 TMEM178A TMEM181 TMEM185B TMEM248 TMEM80 TNFRSF21 TNKS TNRC18 TNRC6A TNRC6B TNS3 TOMM70 TOP2B TOX3 TRA2B TRAP1 TRIM24 TRIM71 TRIO TRNT1 TSNARE1 TTC3 TTC39B TULP4 TXLNA U2AF2 UBAP1 UBE2D3 UBE2G2 UBE2H UBE2I UBE2J2 UBE2K UBE2L3 UBN1 UBP1 UBR3 UCK2 UCKL1 UGP2 UGT2B7 UHRF2 ULK2 URGCP-MRPS24 URI1 USP1 USP10 USP22 USP3 USP31 USP36 USP7 UTRN VAPA VAPB VAV2 VEGFA VPS13B VWA8 WAC WASF1 WBP1 WDR27 WDR35 WDR37 WDR4 WDR45B WDR5 WDR82 WNK2 WTIP WWOX WWTR1 XPR1 XRCC3 XRN2 YBX3 YEATS2 YWHAG YY1AP1 ZAP70 ZBED4 ZBTB25 ZC3H4 ZCCHC14 ZCCHC2 ZCCHC7 ZDHHC20 ZDHHC21 ZFAND2A ZFAND3 ZFHX3 ZFP1 ZFYVE27 ZHX2 ZMYND11 ZNF121 ZNF124 ZNF148 ZNF266 ZNF277 ZNF292 ZNF44 ZNF444 ZNF483 ZNF496 ZNF512 ZNF518A ZNF562 ZNF605 ZNF609 ZNF638 ZNF644 ZNF680 ZNF746 ZNF750 ZNF780A ZNF780B ZNF782 ZNF787 ZNF860 ZNF91 ZNRF1 ZNRF3 ZRANB1 ZXDC ZZZ3
